Gene lists read by software from the paper's tables and supplementary files (Rummagene). Names were converted to human gene symbols, whatever the organism studied; row order is not kept.

Genes (162): HOXD8 MARS2 SCAMP3 F3 UBXN4 GATD3 ATP5MC3 FAM237A TMED5 RRP1 PSMD2 THEMIS2 KCNA10 ACMSD BCL6 DR1 ZNF697 AGPAT3 DMRTB1 H2BC21 H2AC19 CXCR4 RPRD2 LTN1 NDUFS1 BCL10 TRAPPC10 CAMK2N2 JAK1 UBE2U LIN28A BOLL H2AC21 ITGB3BP MOB4 KRTAP24-1 TF RPA2 PRDM9 SF3B4 VWA5B2 SH2D1B TRPM2 TRABD2B PKLR DNASE2B LCT CHRNB2 KRTCAP2 ABCF3 THBS3 GORASP2 BOLA1 OTUD7B EEF1B2 SV2A PRMT2 SSX2IP PTX3 ECE2 DYTN GSTM3 FDPS KCNJ3 PSMB4 UBE2Q1 ACAD11 EIF4G1 MTF2 PWP2 SAMD13 RRP1B EPS8L3 HSPE1 MCM6 RFTN2 PRPF40A KPRP R3HDM1 PLA2G2A SCN9A POGZ GPD2 MTMR11 PNRC2 TDRD10 ALG3 RAVER2 HOXD9 CMSS1 PDXK ATP5IF1 FNBP1L EPHA6 CD5L TMPRSS7 B3GALT5 ALG6 RUSC1 ATP1B3 ARL6IP6 IFT80 CLK2 MTX1 ZRANB3 GMPS ENTREP3 MCF2L2 MAP3K19 FAM131A H2AC15 STK39 PLPPR5 PLD1 FCRL1 VEPH1 MRPL37 H2BC13 ICOSLG KCNH7 DNAJC13 DNAJC8 FCGR1A SLC33A1 HEMK2 GCSAM FCRL5 CCDC18 DARS1 GLIS1 HSPD1 CMKLR2 PPP1R8 HCN3 WASF2 FILIP1L B3GNT5 PP2D1 TRIM46 GBA1 CCNT2 EYA3 TMEM212 YBEY TMEM163 PTAFR EPHX4 ACKR4 PRMT6 MUC1 HOXD4 UBA5 PLCL1 ACTL6A FMNL2 SCN7A H2AC20 IRS1 DNMT3L NAALADL2 KCNA2 CSTB
Column: DataSheet4.xlsx-Table_S15-Unnamed_4
Caption: Click here for additional data file

Paper: PMC8523829 (part 3 of 3)
